Source: Rummagene, which extracts columns of genes from supplementary tables. Genes are given as human symbols even where the study used another organism, and not in the table's order.

Genes (5): DRD3, DRD1, DRD4, DRD2, DRD5
Column: Table_1.DOCX-0-Table_1A_Real-Time_PCR_gene_expression_Data_are_from_RefSeq_-_NCBI_Reference_Sequence_Database_http_www_ncbi_nlm_nih_gov_refseq

Paper: PMC12819234
